Paper: PMC7599460
Source: Rummagene, which extracts columns of genes from supplementary tables. Genes are given as human symbols even where the study used another organism, and not in the table's order.

Column: cancers-12-02837.nxml--Transporter
Caption: The transporters that have been investigated and evaluated for these purposes are listed in **Table 1**  Plasma membrane transporters that have been evaluated for targeted drug delivery in the form of nanodevicesSLC1A5SLC2A1SLC2A2SLC2A4SLC5A6SLC5A7SLC6A14SLC7A5SLC10A2SLC15A1SLC16A1SLC22A5SLC23A2
Genes (8): SLC10A2, SLC1A5, SLC22A5, SLC23A2, SLC2A1, SLC2A2, SLC2A4, SLC5A6

Column: cancers-12-02837.nxml--HUGO_Nomenclature
Genes (13): SLC10A2, SLC15A1, SLC16A1, SLC1A5, SLC22A5, SLC23A2, SLC2A1, SLC2A2, SLC2A4, SLC5A6, SLC5A7, SLC6A14, SLC7A5
